Paper: PMC11351999
Gene lists read by software from the paper's tables and supplementary files (Rummagene). Names were converted to human gene symbols, whatever the organism studied; row order is not kept.

Column: biomedicines-12-01818.nxml-Table_2-Interleukins
Genes (5): IL10, IL13, IL5, IL6, TNF
